Source: Rummagene, which extracts columns of genes from supplementary tables. Genes are given as human symbols even where the study used another organism, and not in the table's order.

Genes (1172): BPHL, CD247, CYP8B1, GAL3ST4, NR1I3, GAPT, VSIG4, FYB2, SLC2A12, MRAP2, ELF5, GALNT17, NEFL, AZGP1, RTP4, CASR, ENTPD1, ATP6V1G3, VWF, PRR15, GM2A, RNASE6, SLC7A9, CWH43, TMEM213, GYPA, GABRA2, GIMAP2, CD14, SLC52A3, TTK, SIRPG, SLC7A8, SIGLEC10, GBP4, LHPP, APOC1, CR2, KLK6, CTSW, ATP12A, SOX11, OLR1, ENPP3, SLC7A7, ERO1A, CPN2, PIK3CG, ASPDH, CDT1, SLC6A19, HAVCR1, BMPR1B, TMEM132E, GASK1B, NCOR2, CCND1, CD1E, KCNS3, MAB21L4, GSTM3, ZYG11A, HILPDA, CD180, NCF1, S100Z, SEMA6C, SCGN, PM20D1, CD33, KLRC3, PRSS16, PTGDS, ANK2, HLA-DPB1, TUBA1A, ALB, TMEM207, ODAM, MAN1C1, CYP4F12, ACAA1, ADGRF1, MAL, SLC6A18, TRIM22, PLOD2, PAK6, MCAM, PNPLA1, CFAP20DC, NRTN, PLCD4, C1QA, F3, PKIB, KCNJ13, PRODH2, ADM, SLC43A3, CHL1, RGS5, WDR54, FHL1, SLC1A3, TMEM178A, CASP1, TGFA, TGFBI, UCHL1, PAQR4, PTPRCAP, TYRP1, IL21R, ALDH6A1, HOXA4, GRHL2, FUT3, CSPG4, GAS1, GABRD, TMEM45A, SLC7A13, HMGCS2, RPS6KA6, MRLN, LGI4, PRRG2, SLC16A10, FCAMR, GPR65, EPN3, BCL11A, CCNA2, FBLN5, STAMBPL1, KLK1, SELPLG, RHOH, TCF21, PARVG, TAPBP, TMC4, NELL1, ESRP1, CCR5, CPNE4, DDX25, SLC26A7, CTSV, VSIG1, SMIM43, TLR8, MS4A7, LINGO2, CA10, EDN1, P2RY8, SLC22A6, ABAT, SUCNR1, APOBEC3C, TYMP, GRB14, RPL3L, AIF1L, CYP2J2, HLA-DRA, RASSF5, RAB25, MFAP3, GRIA4, TMPRSS4, LYZ, TIMP1, BCHE, LAD1, VMP1, CXCR1, PTPN12, EDNRB, NIBAN1, VWCE, NETO2, CSTA, SAMHD1, CD70, ADGRL4, BSND, C1orf162, NNMT, NR5A2, L1CAM, SCARB1, UPP2, P2RX7, KANK3, SAT2, ITLN1, INHBB, ANGPT2, ANXA9, PCDH17, SPAG4, OLFML2B, P2RY10, GC, GNA15, LRP4, PCYT2, CD1D, ISG20, KRT222, CPA3, OVOL2, EGF, NUF2, LRRC2, ENO2, ALDH4A1, GATA3, ELF4, CLDN16, DMRT2, LIPA, CRYAA, MS4A4A, AGXT, NR0B2, TNNI1, TNFRSF4, SPC25, PATL2, HPD, ETV7, CD27, S100A2, TTC36, STAP1, ACP3, LYVE1, POU5F1B, REEP2, CFP, MCOLN3, FOXM1, SUGCT, RAB42, IL7, CCDC181, APBB1IP, CALB1, SVOPL, GPD1L, ACSBG2, PMAIP1, PYGL, TLR1, F11, TUBB6, TFCP2L1, MTTP, IER5, TSPAN8, ANKRD2, DUSP9, ANGPTL3, MCUB, NUDT1, APELA, LHFPL2, CD3D, IFI16, PSMB9, HOGA1, H4C11, BTBD16, SLC12A1, SUSD4, SIM1, ZNF749, ALDOB, MTHFD2, NRK, TNNC1, DCXR, BCL2A1, SLC23A1, NKG7, CD300A, HLA-DMB, KCNJ2, DIRAS2, RGS9BP, PLG, AVPR2, CD2, PTPRD, NEK2, FBLN2, CD300LF, UHRF1, PCED1B, CCRL2, NPHS1, FAM151A, IGSF11, XCL1, RNASET2, AQP2, CPE, PDLIM1, APCDD1L, BUB1B, COL4A6, DMPK, RASSF10, DEFB1, DUSP4, LCP2, GRAP, ADH1C, ANLN, MRGPRF, LRP2BP, SLC22A13, SLC4A11, CD86, DDIT4, COL6A3, DPEP1, CORO2B, ZMAT4, PDE1A, FTCD, NOL4, MRO, SLC9A2, SYNE4, GNLY, RAB7B, CD3E, IL32, PLAC8, AP1M2, IRF8, ACKR3, RGS1, ERVMER34-1, HLA-DMA, SLC22A7, CDCA2, SLC60A1, CD38, SCNN1B, SERPINC1, TRIM63, SELENBP1, FMO5, ITGB2, GZMA, CENPM, E2F8, MALRD1, PRAP1, CNTN1, CCL4, CTHRC1, ARHGAP25, CNKSR1, CENPE, LGALS1, HAO1, NLRC4, APOD, COLEC11, TPX2, CHP2, PLVAP, PGGHG, ATP6V1C2, CEP55, GGACT, FOLR3, CRYM, KIF14, RNF39, PPFIA4, DNAJC12, MYO1F, KCNE4, SRGN, TNFSF9, PC, GGT6, PLA2R1, HIGD1B, ADA, RASL11B, COL1A2, LCP1, RAD51AP1, BIRC5, BEX1, EVA1C, FGFBP2, ADORA2B, PRC1, SLC9A9, FABP6, CYRIA, BDNF, NHERF4, CDCA8, DEGS1, INSIG2, AGR2, SH2D1A, LOX, MNDA, C1S, PRLR, MYEOV, IFNAR2, SLC30A2, ALDH8A1, ASPM, SLC28A2, KCNE1, GCGR, SCNN1G, CSF1R, MT1G, ANXA4, STC2, LILRB5, CA4, DOK2, CORO1A, VCAN, HSPB2, LPAR5, AFMID, MUC13, SLC4A1, SOSTDC1, VSNL1, C7, MAP1LC3C, TM6SF1, LGSN, CNTD1, LAMP3, LCK, GXYLT2, ITK, CD96, C19orf33, ADGRG2, TMEM61, SCN4B, TCF4, PABPC4L, GAS2L3, ASPNAT, MT1H, APOC3, TMEM174, SLC13A3, WIF1, RASSF2, CD36, SHISA9, MYH8, ARHGAP9, ARL11, IL10RA, FCGR2C, LAG3, ACKR1, PALM, ETNK2, MELK, FGR, GZMK, PHYHIP, PGBD5, LILRA2, PLA2G7, CLEC4A, CAPN3, MEF2C, ANGPTL1, PSAT1, MND1, PPP1R1A, DPYS, EOMES, SLC5A11, PNPLA3, ACOT6, NMI, ADH6, PMCH, EVI2A, ISG15, INPP5J, SEMA5B, SOWAHA, GPRC5A, CNTN3, KLRD1, DLGAP2, HPR, ABCG1, FREM2, LRRC25, ASB15, COL23A1, ASF1B, PYHIN1, CRISP2, GRAMD4, SLC38A3, BRINP3, IKBIP, ESRRG, CSF2RA, ST8SIA4, CSF2RB, GAL3ST1, APOH, PLAG1, PTHLH, LY86, EHD2, HCK, SLC15A3, DOCK2, KNG1, HTRA4, CLSTN2, KLK7, C14orf132, CYP27B1, DIO1, GLIPR1, SLC13A2, CHST11, P2RY12, BIRC3, LSP1, KCNK3, BTN3A3, EDDM3A, FAM169A, GJC1, PHYHD1, LONRF2, CXCL13, VEGFA, PCP4, AMPH, SLC25A34, TEX15, ETNPPL, CALCRL, MILR1, UPK1B, MNX1, CTXN3, AOX1, S100A9, CSDC2, LILRB2, TAC1, TNFRSF10B, PIK3C2G, TMEM52B, FOXI1, ATP6V1B1, DEPDC1, PYCARD, IL18RAP, C12orf56, PHKA2, IGFBP3, ZNF395, HLX, FLT1, KRT6A, FOXJ3, VNN2, SIGLEC1, APOBR, CGREF1, RDH12, HSF4, PCDH9, APOM, SPATA18, ALOX5, G6PC1, CYP2E1, CXCL10, CYP17A1, COXFA4L2, CXCL9, BARX2, ERMN, EMX1, PLD4, HES4, LHX1, PLPPR1, PCK2, OSBPL6, BHLHE41, SLFN11, CP, NINJ2, ETS1, TLR3, PDGFD, PEPD, SORCS1, MROH7, UBASH3A, TMEM44, HCST, FERMT3, IGSF6, SIGLEC9, CHIT1, CDH9, GGTA1, SLC30A8, GZMB, CD84, SLC2A3, CLEC5A, GLYAT, GPD1, SCGB3A1, CRIP1, PDK1, PNMA2, PRIMA1, AGXT2, GPR82, IL20RB, ESM1, FABP7, EHBP1L1, OSMR, TUBB2B, MYOZ2, TRPV2, DOC2A, ZAP70, FBP1, ARPC1B, IRX1, PHF21B, KISS1R, DHDH, PPM1E, KCNJ10, CD52, NPTX2, HSD11B2, PECAM1, XPNPEP2, TMEM71, DEF6, SHOC1, LDLRAD3, SHISA3, SMIM22, SORD, WNK4, CD8A, HLA-DQB1, PALM3, SCN2A, CCND2, CD72, HAPLN1, COL4A1, TOX2, C5orf46, CLIC5, TYMS, SLC17A2, ACSF2, NVL, GNB4, OIP5, SYNGR3, SLC5A12, EHF, PRR15L, SLC17A4, CTSS, CNDP1, NOL3, CYP2B6, DLL4, FYB1, ANGPTL4, C16orf54, FGF9, SERPINE1, CMPK2, PRDX4, KCNJ1, TREM1, NDNF, RHBG, SLAMF7, ZNF488, PLPPR5, TIPE2, CD69, CHST15, HHLA2, CALHM6, H2BC12, KLHL6, GJA1, ARL4C, HSPG2, SERPINH1, SUSD2, CFD, LILRA6, ZG16B, B3GALT2, TNFSF13B, LAPTM5, HLA-DPA1, TMPRSS2, PROC, LRRC75A, SLIT2, DPP6, TEX11, LPCAT1, PRF1, DNER, ASS1, NMU, TJP3, RALYL, SERPINA5, DPEP2, DTL, OGDHL, IFI44L, GDPD3, CYP4F3, MAD2L1, MME, TNFSF8, ICAM1, HJURP, SPTBN2, MUC15, FXYD5, TLCD3A, KLRG2, PEG3, LGALS9, HRG, SPI1, KCNK10, BTK, MLC1, CAV2, TNIP3, CDC6, OTOGL, DNMT3L, SFXN2, LZTS3, NLRC5, SACK1B, SEMA6D, GPR18, JAML, MCHR1, FCGR2B, RHCG, PLCXD3, P2RX5, TLR4, ADAMDEC1, MYO3A, GPR171, HS6ST2, NCF2, ITGA5, ASB2, SMIM5, MLKL, LRFN5, KLRB1, CRTAM, RAP2B, THEMIS, HCLS1, TNMD, FGF1, CCR2, FMN2, FAM3B, PGAM2, H2AC17, CCR6, LST1, KIF20A, SAP30, C3, VTCN1, TYRO3, GPER1, NR2E1, MIOX, C1QB, HLA-F, ARRDC2, LY96, DACH1, EMB, SLC22A8, COL15A1, FAP, C1orf116, OXGR1, STK10, PRSS36, KCNH6, CDH13, MAP3K7CL, CCL5, SALL3, DCLK1, ESRRB, CPNE6, CXCL11, ATCAY, EFHD1, EVI2B, CDCA7L, GBP5, WT1, LIMD2, ACOT12, RANBP3L, SLA, PFKFB4, VIM, TMEM72, TRIB3, SLC16A9, HSPA2, GZMH, TUBAL3, LILRB1, RAB4B, GABRP, SH2B3, ATAD2, TFAP2A, ITGA4, BIK, MS4A6A, ALDH1A2, ITGAM, PACRG, CENPH, RAPGEF3, ICOS, VAV1, IL3RA, CD3G, SIPA1, POGLUT2, CCL28, SCD, TLR7, TYROBP, RNF212B, PTPN22, PLK2, MTCL1, CYP4F2, POFUT4, PVALB, SLAMF8, PCSK1N, PPP1R18, CFAP95, FCMR, ERBB4, PTH1R, SLC6A3, PCK1, REEP6, TNFAIP8, CCL20, ARHGAP11A, C1orf226, NOD2, NLRP11, GIMAP4, DEPP1, SLC4A9, PSMB8, CETP, ENPP6, FREM1, EGLN3, QPCT, TBC1D10C, ANXA2R, PROZ, TMEM154, ITGAL, XK, PRDM16, RIMKLA, HLA-G, MARCKS, PLCL1, FABP1, HECW1, EBI3, IL7R, C16orf89, IL4I1, SH3GL2, NAPSA, ADORA3, FCER1G, TAP1, LDHD, CAV1, CENPK, MTURN, FAS, COCH, APOL1, GPR183, CLNK, ATP6V0D2, DLGAP5, IGFBP2, NECAB2, PAPPA, MPPED2, TCIRG1, TCF24, PLPP4, TIGIT, BST2, CLDN8, SMCO3, PTPRC, ATP6V0A4, HLA-DQA1, KRABD3, SLFN13, NCKAP1L, SLC47A2, CRHBP, SCN3A, PTTG1, THEMIS2, RAC2, SCN7A, AHNAK2, CXCR4, IL2RB, IDO1, SHISA2, SLC51B, PNCK, RRM2, PRELID2, GBP2, ALS2CL, SSPN, P2RY13, GLTPD2, GCM1, ERVFRD-1, FN1, NRG3, PARM1, PDE10A, MSR1, PPP1R3C, TRAT1, RBP7, RARRES2, TOP2A, PIGR, PPP1R1B, PIPOX, CD163L1, SLC12A3, TNFAIP3, FRMD7, ABCA12, ERICH4, UMOD, ERP27, GRAMD1B, BEST4, GP2, AIM2, HEPACAM2, SLC39A5, AFM, RRAD, CEL, PTGS1, NFE2L3, GMFG, TACC3, CYP4A11, CLEC2B, COL28A1, RCN1, TCEAL2, CDH3, GPR34, IRX3, DDC, ARSF, SPHK2, NDC80, CST7, IFI27, RPRM, NAT2, EZH2, CXCL16, FXYD4, SIRPB2, BTN3A2, IYD, C3AR1, LAIR1, CD163, LRRN1, TNFAIP6, FCGR3B, FAXC, PVRIG, ALDOC, NUSAP1, KHDRBS2, NMB, ZGPAT, HEY1, CCL18, NXPH2, MECOM, FABP5, HPGD, PALD1, TMEM140, BIN2, SPON1, CHGB, TREM2, INPP5D, CA9, DNASE1, DDN, CASP12, GPR4, EFNA3, FBXL16, LRP1B, OLFM4, RBP4, SNAI3, HK2, ZC3HAV1L, PPDPFL, CAVIN3, NPHS2, NCAPG, MYC, LYPD6B, SOST, C11orf97, CHRDL1, FKBP10, IRX2, TLR2, ALOX5AP, MT1F, PLEK, HAO2, ARMH4, GPC5, CDC50B, KLF4, SLC34A3, DDB2, NTNG1, ACOX2, GLDC, RGS18, CFAP96, SLC26A4, SLC15A2, PBK, FPR3, CLCNKB, CLIC2, SMIM24, IL2RG, COL21A1, NCF4, PRDM1, APOLD1, AQP6, DTX1, TFAP2B, AQP9, CHSY3, SASH3, CLEC7A, SLC25A10, QRFPR, RSKR, ASGR1, NLRC3, CLDN19, DAO, PLEKHO1, CLMB, TRIM9, MPEG1, SLC22A12, ANO5, CLEC14A, PFKP, TMEM91, RCSD1, BRCA2, PAG1, IGSF5, PSMB10, TREH, DHRS9, HMX2, DIPK2B, SFRP1, PKHD1L1, KIF4A, SLC34A1, SLC5A2, C1QC, STK33, FES, MSC
Column: pone.0244394.s004.xls-mrnaDiff-DEGs_logFC_2_is_up_DEGs_logFC_-2_is_down_DEGs
Caption: | was adjusted to be > 2 to identify the differentially expressed mRNAs (DEGs) (**S4 Table**)  The differentially expressed mRNAs.(XLS)  Click here for additional data file

Genes (223): PSMB9, ITGAL, PTTG1, NCF1, CCR2, CD14, CENPE, CDT1, IL2RG, NEK2, ALOX5AP, NRG3, CCR5, LPAR5, BIRC5, AOX1, HLA-DMB, CD27, CP, PMAIP1, TRIM22, GNA15, PRF1, CXCL11, KLRD1, FAS, SLA, RAPGEF3, CASP1, F11, CCL4, IFI27, PTGDS, HCK, SERPINA5, CXCR4, CSF1R, ENO2, S100A9, ATP6V0A4, TLR7, BDNF, NUF2, FCGR2B, AGXT, TREM2, CD36, TRAT1, HLA-DQB1, ARHGAP9, ATP6V1G3, PFKP, PTHLH, MNDA, HJURP, COL1A2, CD3D, CLIC2, NCAPG, GPC5, CLDN19, SERPINE1, ENPP3, CCNA2, CD2, SERPINH1, CEP55, BTK, HAO1, TNNI1, TLR3, SCNN1G, C1QC, NNMT, PTPN22, C7, VEGFA, ATP6V0D2, IL7R, APOC3, PTPRC, TTK, GLDC, CTSS, PMCH, EVI2B, NOD2, TUBB6, CD8A, HLA-DRA, HLA-DPA1, TOP2A, CCL20, ITK, LY96, AIM2, CD247, GBP2, KNG1, NLRC4, ALDH4A1, CR2, RRM2, ADORA3, HRG, ISG15, APOC1, CAV1, CXCR1, FCER1G, HLA-DPB1, BMPR1B, CSF2RA, PC, COL4A1, HOGA1, MYC, KIF20A, CCL5, PCYT2, FN1, HSPG2, CD3G, HAO2, CXCL10, PIPOX, NCF4, CENPK, NUSAP1, CXCL16, PLG, L1CAM, FBLN5, LILRB2, VSIG4, ADM, DNER, DOCK2, LCP1, INPP5D, CHIT1, SCNN1B, TUBA1A, SERPINC1, IGFBP3, EGF, RDH12, CHST11, ITGA4, CLEC5A, KIF4A, MELK, C3AR1, FOXM1, NCF2, CFD, TAC1, HMGCS2, MAD2L1, C1QA, PBK, SPC25, BRCA2, CENPH, LILRB1, ANK2, EDN1, CDCA8, CSF2RB, SCN4B, PSMB8, MUC13, DTL, MYH8, TLR1, VCAN, FYB1, RIMKLA, HLA-G, LAIR1, CNTN1, ALOX5, TYMS, CD3E, UPP2, LY86, TAPBP, NPHS1, TYROBP, CSPG4, TLR4, MTHFD2, CD86, ATP6V1C2, ALB, TPX2, CHST15, VWF, PECAM1, OIP5, TNFAIP3, ZAP70, C1S, SH3GL2, ITGB2, CLCNKB, H2AC17, NDC80, VAV1, ITGAM, LCK, CYP2E1, ASPM, ALDH6A1, BUB1B, SCN2A, FBP1, PRC1, SAMHD1, IRF8, CXCL9, TCIRG1, NMB
Column: pone.0244394.s005.xls-string_interactions-node1
Caption: (string) database [11] (https://string-db.org/), build PPI network, and set the confidence score ≥ 0.95 (**S5 Table**)  Protein-protein network (PPI) based on the DEmRNAs with a combined score was ≥0.95.(XLS)  Click here for additional data file

Genes (232): GNLY, ITGB2, P2RY13, SELPLG, CALCRL, FCGR2B, L1CAM, PSMB9, EGF, DLGAP5, IL7R, TFAP2A, IL3RA, PSMB10, ACOX2, PCK2, ADH1C, PTPRC, WNK4, CSF2RB, ETNK2, ASPNAT, S100A9, NCF1, PROC, ACKR3, CCNA2, HLA-F, CAV2, TREM1, PRC1, AOX1, BST2, NR1I3, HLA-DPA1, FN1, TLR2, EDN1, LILRB2, TYROBP, RHOH, PGAM2, PYCARD, CDCA8, ALDOB, CD70, CSPG4, CENPM, ISG15, PIPOX, KIF20A, CD86, LILRA6, APOH, C1QB, TTK, P2RY12, RAD51AP1, CHRDL1, FAS, NCAPG, CXCL11, ATP6V1B1, CP, ANGPT2, COL6A3, CD14, LY96, SCN4B, CENPE, TOP2A, ALDOC, CCL20, SCNN1G, ITGA5, TYMS, GBP2, CLIC5, NUF2, ACAA1, NAT2, OIP5, GZMA, FLT1, BUB1B, AGXT, CXCL13, PSMB8, CCR2, CXCR4, PCK1, EVI2A, PTPN22, C3AR1, ALDH1A2, CEP55, CLDN16, NDC80, ITK, FABP1, KLF4, AMPH, HCST, CD33, COL4A1, PRODH2, RAP2B, TAP1, TUBA1A, BIN2, VCAN, DDB2, SERPINC1, NPHS2, CYP2B6, C3, SPC25, ATP6V0D2, CENPK, TAC1, HRG, CTSS, AGXT2, COL1A2, ALOX5, HLA-DRA, TIMP1, ATP6V1G3, GBP5, CENPH, LCK, LYZ, LOX, DAO, SCN3A, TYMP, HLA-DMA, GZMB, NOD2, HLA-DQA1, SERPINE1, ITGAM, ZAP70, PTGS1, ANK2, TCIRG1, FTCD, VWF, ISG20, ABAT, VAV1, SLA, TNFRSF10B, PTH1R, KIF4A, INPP5D, HSPG2, CCR5, HLA-DQB1, KNG1, CDC6, NCF2, CD180, SERPINA5, IL21R, DTX1, ALB, DOK2, CD3E, TLR8, IRF8, PBK, LCP2, CFP, CXCL10, CXCL9, FGR, MELK, ENTPD1, LILRB1, BCL2A1, IL2RG, CHST11, CXCL16, NLRC4, CCND1, PLG, CD8A, CD300A, ITGA4, ASPM, C1QA, TACC3, APOC3, MUC15, CD247, ERBB4, MCHR1, ITGAL, ATP6V1C2, P2RY10, TNNC1, TPX2, BSND, NEK2, RRM2, KIF14, IL7, ICAM1, HCK, TLR4, SPI1, CD3D, BIRC3, AIM2, IL2RB, TNIP3, FCER1G, TUBB2B, CDT1, RAC2, TNNI1, H4C11, PAG1, GNB4, CXCR1, C1QC, BIRC5, PLOD2, EDNRB, TRAT1, MAD2L1
Column: pone.0244394.s005.xls-string_interactions-node2

Genes (2063): DNAJB5, KLHL5, EIF2S1, LMNB1, PPARGC1A, MARCHF8, CPNE3, ATP13A2, CTNNA2, GCNT2, STAM2, ETV1, TNIK, PRKCB, GPR146, RLIM, EYA1, UBA2, GHR, HDAC7, ADRA2B, SNX2, TIGD5, MDGA2, NUP160, MOCS2, ZNF423, ASRGL1, STIMATE, CCSER1, TAFA5, BBOF1, PIWIL2, PRRT2, PDE1C, PTPN13, RAD51, SEMA3A, UBE2E3, KLHL15, CELF1, ACADL, REST, EMC4, ENPP5, S1PR1, CAPN1, CRKL, TEX2, CRYBG2, RABGAP1, SKAP2, ERRFI1, PSD2, MYLK2, BAK1, SLC50A1, EIF3J, TNS3, DAPK2, ZNF217, ANKRD44, RNH1, MAL, NOMO2, RAP1B, MAP3K11, CCL22, KLF6, TOR2A, RAPGEF4, DDX50, GSK3B, SEC24C, SUCNR1, THBD, ARHGEF3, MMP24, KLF9, TBC1D8, SRSF3, APC, ZNF629, ZNF256, TMEM121B, KCNRG, CTTN, TNFRSF10B, RAB9A, DLL1, CCND1, SLC30A1, TAF12, TFAP2A, CUL4A, GPRC5A, LBR, PRCC, PFN4, FOXQ1, PSMF1, ZNF544, KCTD3, ST3GAL6, RBMX, HSBP1, PRRG1, GXYLT1, NID2, CREBRF, USP37, CASC3, SLC10A6, NELFA, MARCHF2, RAP2A, YPEL2, ZFP2, ADAD1, MMP14, SLC39A14, TMEM135, RAB12, SCOC, ACTG1, EPN1, ZNF439, GPHRB, ZEB1, ZNF618, E2F6, NET1, EGLN1, FOXC2, MRPL18, NDN, AFP, SP1, CREB5, VMP1, LRRC7, ZNF513, TLCD1, NRIP3, NAA20, ZNF791, ZNF250, DENND2C, RBM47, SNAI1, POU4F1, ITGB8, SPRN, MTCL3, MOGS, DDX3Y, FAIM2, EDEM3, AP2B1, IQGAP2, SRRM2, FBXO45, ST8SIA3, SUPT16H, MTFR1, SCD, ARPC5, NRBP1, PAOX, EGR2, GIT1, ASF1A, ATP2C1, PBRM1, RAB18, MINPP1, ZNF710, IL1A, TXNL1, STXBP6, CNIH4, MRPL43, MYCN, CDK2, NFE2L1, HCN1, PDCL, MLIP, SPECC1L, GRAMD2B, PCGF5, TFAM, RBM23, LDOC1, ZFYVE27, KIAA0753, VSX2, ETS1, CAMK2N1, SH2B1, ZNF48, ARL15, ARHGEF12, CTNNB1, HOXD1, CHIC2, DYNC1LI2, TMEM260, MRPS35, PEX5L, HAUS3, ZC3H7A, TCEA2, NKX2-2, SVOP, PKIA, ITGA4, GPR88, ZNF225, PSMD5, RNF103-CHMP3, LIN28B, DEPDC1B, CASKIN1, NACC1, CBLL1, CASP2, OSMR, POGLUT2, NAGS, ZCCHC24, PRKAR1A, TCF21, KDM3A, ANKRD28, GPM6A, SMARCC2, CSDC2, MGAT4B, GPR27, TGIF2, NOG, ROR1, TMED7, NEDD8, KIRREL1, DSTN, KPNA4, PGRMC2, SERP1, TCAIM, CELSR1, PPFIA3, RGS9BP, STMN1, RNGTT, YTHDF3, BACH1, CEP85L, BAG2, PPP2CA, ZNF777, FNBP4, CRTAP, VCPIP1, RBM12B, PMP22, DENND6A, ZCCHC14, CALM3, MANBAL, WDR44, ANKRD11, RPL17-C18orf32, JKAMP, MICAL3, ITGA8, BRWD3, RPAP3, SMG1, NCAM2, SOX5, CISD2, RAVER2, RANBP2, RPS21, XKR8, FLII, CCNG1, ECE1, PLEKHA3, ASCL1, LPAR1, HS2ST1, PLCL2, TTC39A, RUNX1T1, IQCJ-SCHIP1, RAB40C, OTX1, RB1CC1, PICALM, RAB11FIP2, TOX3, MAML3, NDRG1, GLIS2, CCDC120, AP1G1, CKLF, LCOR, SCN2B, WHAMM, GBP1, ARHGAP5, HEATR5A, PCGF3, AARS1, MXD4, HSPA13, KCNA4, FHOD1, E2F7, SAMD7, ZNF532, XKR6, PTP4A3, ST6GALNAC5, RTL8A, PCDH1, CCDC88A, PDCD4, MUC21, EFNA5, RPE, S1PR3, TASOR2, ATP5PB, FBXO21, PRR14L, FAM110D, ELF2, BICDL1, SEC16B, MSX1, ACOX1, THNSL1, PTBP2, ABHD17A, NLK, DTNA, TAFA1, THAP1, PSIP1, ASB7, VEGFC, FLRT3, C2orf68, LRRC57, FBXO30, STX12, CD34, MAP3K4, TEAD3, PHF21B, IGDCC3, IMMP2L, GAN, MAP3K5, ARMC8, ZNF740, ATXN1L, ST6GAL2, PRDM6, NDC1, MECOM, SULT4A1, KLHL23, SSRP1, PABPC1L2A, SLC17A7, AKAP1, LAMC1, NACC2, MAPRE1, PAQR3, CAPN15, PIGB, DCUN1D4, RNF222, LOXL4, LETMD1, MOB3A, RRAGA, ABHD17B, LDLRAP1, EPS8, ETF1, NDP, PDE4B, ZZZ3, SLITRK6, PFKM, FGFR1, TLCD3A, ARID4B, CKAP4, GAS2L3, NKX2-3, ANP32B, RNF150, JPH3, B3GALNT1, SLC39A10, CTDSPL2, MMD2, NSF, PDGFRA, CCDC91, GREM1, NRIP1, COL5A3, PPP2R5C, USP25, DYNLL1, P2RY1, MDH2, NCS1, OTULINL, GIT2, NCK2, KIAA0319L, SOX17, CNOT7, NOVA1, FURIN, PALM2AKAP2, NCKAP1, PAWR, ERLIN1, PPP1R18, CIBAR1, FSTL1, GUCY1A1, SOWAHC, CDK7, APBB3, CALB1, BHLHE41, SMARCAD1, UXS1, PCNX3, BEGAIN, TM9SF3, GLRA2, PAIP2, PCED1A, DLG2, GLCCI1, AP2M1, HMCN1, RAB11A, CCDC117, KBTBD7, WDR31, ATP6AP2, FAM234A, H1-0, PODXL, FSTL4, AZIN1, PTPRK, BRWD1, MFSD6, CLMP, JUN, EAF1, AJUBA, YAP1, TEX261, PLEKHH1, RNF24, ZIC4, MTCL2, FOCAD, GBP3, PFDN4, LMO3, KIT, WIPF2, CCNT2, ZNF280C, GOLGA4, FLRT2, UBE2E1, MAML1, GRAP2, SMIM14, ARMCX1, TMEM106B, SLC35B3, CDC42BPG, NPL, ANKRD17, PRLR, CELSR2, PIM1, CTBP2, SLC8A2, TBX20, MAP2K3, SLC30A9, TRAPPC8, UBE2G1, ATOX1, BMAL1, CMIP, AK4, BASP1, SPARC, TRAM2, CNTFR, AMER2, NNAT, DPF3, SLC35E2B, RIMKLB, TPD52, SLC14A1, MED14, CYTH1, PNPLA6, ANKRD46, FAM199X, PRPF40A, PHACTR3, TSPOAP1, KAT7, UBE2L3, ZBTB35, RICTOR, IGFBP5, FEN1, FAM131B, PALD1, NCKAP5L, CHRM3, ZNF385B, SACK1D, NUTF2, PPFIA2, SAMD5, FGF16, PCLAF, PPFIA1, CHSY1, SLC35F4, SBDS, RALA, FRY, UBL3, ABHD17C, DIAPH3, C9orf72, DUSP2, RARG, MPP7, GDPD5, LRRC1, SYDE1, CDIP1, EIF5A2, GRIP1, ARMC1, RANBP10, TMEM215, ANKFY1, TIPE3, ZHX1, AS3MT, TMEM65, QKI, CA12, METTL21A, PFAS, PAX3, SORCS1, BCLAF3, UBE2K, EVX2, MTDH, VIRMA, PUM1, LANCL2, LEP, RTL5, VASH2, CXXC4, NAALADL2, ACTN4, GSG1L, USP27X, SESN1, UBE2Q1, PLAG1, G6PC1, SKP1, PCMTD1, YWHAE, CCDC85C, MMP15, SACS, CD151, TK2, FKBP1A, RDX, PPP1R10, SPATS2L, STK4, GNAO1, FAM53C, HMGB1, CXXC5, IRF1, EN2, YOD1, TMEM200B, MED12L, ZFPM2, SLC20A2, MBOAT2, SPTSSA, BTN2A1, ARHGAP17, FEZ2, RNF19A, CHAD, S100A10, KCNS2, TP53RK, TMEM184C, PTPN3, TENT4B, ZBTB7A, E2F1, TRIM44, CRYBG3, LFNG, FHIP2A, IL12A, UST, NXF1, MCFD2, ARL1, KCTD20, KDELR2, SUMO1, ALX1, KLHL11, SLC25A39, STAG2, CRIPT, SLC37A4, BEND7, LARGE1, BCORL1, EMP2, DNAAF9, PLAU, CHURC1-FNTB, EHF, ATXN7, TWF1, IRS2, TMCC1, AFF3, NR2F6, ZNF23, ARL4A, FOS, SLCO4C1, CBX1, CRTC1, UBE2D2, SSX2IP, HYI, ERI1, MYEF2, SLC25A14, GNA12, ELAVL2, TAOK1, MAB21L1, SLC41A2, PIK3CG, ARHGEF2, CPEB3, PRR7, ZFYVE26, FGF1, ADAMTS5, TBC1D14, FTL, MYB, ZNF354A, TSEN34, OPCML, DNMT3A, HEG1, MYO10, HMGA1, SLC25A36, NR5A2, CBL, UQCC1, PLA2G4A, TMEM123, CTNND1, HHIPL1, RFFL, MED17, SGMS2, LSM14B, SFXN2, KBTBD2, TMEM178B, DLGAP3, DAAM2, DPP8, ATAD1, ADRB1, DAW1, FOXG1, CYLC2, CPEB2, LEPROT, CERCAM, HAT1, PLXNC1, NYAP2, SMOC2, MAPRE2, AKT1S1, FAM180A, ZNF367, NRXN3, GJA5, UCHL3, SEPHS2, ETNK2, DCAF7, HGF, MCTP1, MAP3K2, PTPRD, APBB2, BCLAF1, SLC6A11, VLDLR, FAM114A1, DHFR, VAT1L, BICC1, NAA50, TBL1XR1, SCHIP1, HAVCR1, BEST3, ZNF831, ANK3, TMOD2, ZNF652, CDK5R1, PSRC1, TMEM38B, C5orf24, SOX2, LDB2, SPART, SULF1, PHF6, PIN1, NECTIN3, GABARAPL1, CNBP, PPM1F, B3GNT2, FAM117B, TLR4, CNIH2, CARHSP1, KLHL9, TMEM59, HSPA4, CNN1, ARL3, STX16, SACM1L, URGCP, UNG, CSF3, GNG10, PLCL1, HECTD1, RAP2C, EHD4, TGFBR1, ZNF625, ZC3H11A, CAP1, EBAG9, SUMO3, TPM4, TP53INP2, ZNF594, GPR137C, ODR4, SPRY1, ZNF852, CDCA7L, FOSL1, CABLES1, PTPRZ1, ADAMTS3, SUPT20H, FASLG, ST6GALNAC6, FOXO4, GPRASP3, WASF1, ALS2, CHIC1, ASH1L, PLCB1, CALU, TSPAN6, ERLEC1, DNAJC5, HS3ST5, CTSV, HNRNPK, IKZF4, ELAVL1, VAMP2, ABRAXAS2, ZMAT2, CBLB, WIPI2, UBE2V1, RAB10, MLXIP, ZNF800, FBXO28, DUSP14, ERMP1, PEDS1, RCOR1, PRNP, FUT8, SIAH1, PCBP1, C12orf43, CNEP1R1, CYTH2, COPS7B, GTF2A1, PIKFYVE, EXD2, THBS4, KIF1B, NUMBL, PLPP3, ING2, ATXN7L3, ZNF395, TTC22, SGCE, TIPARP, SLIT2, GFRA1, NRG1, AMOTL2, ALCAM, SLAIN1, LAMP2, MFAP5, VPS52, ACP4, RMND5A, RASSF5, WIPF3, EPB41L1, PELI1, FCHO1, TXK, APMAP, RAN, FOXO1, GLB1L, SLC7A2, AFAP1, VCAN, CD84, TOR3A, RBPJ, DNAJB1, TENT5A, HSPA12A, ENPEP, EMC7, TNKS, FECH, CHSY3, YWHAZ, ABI2, BTBD7, ARHGAP44, TXLNA, CRK, EIF4G3, PAK4, RPS6KA6, OSTM1, ZNF709, C18orf32, GDNF, AQP1, TSPAN5, ADAMTSL3, RWDD2A, ADD3, IL13RA1, PAX5, GCH1, LHX9, PTHLH, SLC30A5, CDH11, RHOBTB3, ABCD3, SLC33A1, FBXL2, RAB9B, TSC22D1, MSH6, SGIP1, ATG16L1, HDLBP, MLLT3, KLHL7, TRA2B, NEDD1, MARS2, REV1, TCF23, PRRC2C, KCND3, RASSF2, MYF5, LIN54, WDFY3, KLF5, GLP2R, GNG12, PDE7A, RNFT1, NECTIN2, TAB2, NOL4, ERC2, NFYA, ITM2B, EP300, BAG5, MXD3, MMP16, PPFIBP1, ARHGAP9, LTAP1, SEC23A, PDE8B, DNMT3B, SC5D, ZSWIM4, HS3ST1, UBALD2, NTNG1, GPR161, CDK17, TTPAL, PCBP2, LRRC8A, ITGA6, TRIM56, CNN2, ATOH8, BMP5, PIK3CB, ZNF547, SLC16A1, NECAP1, PPP3CA, RALGPS2, SMOC1, NT5C1B, APPL2, PET117, FOXR2, BTBD3, SLC2A1, ZEB2, CFL2, AP1S2, ZBTB7C, ANAPC15, EPB41L2, JDP2, LYSMD3, GNG5, DUSP10, NYAP1, PAX7, PPP1R9A, AKAP9, LAMB3, CCNJ, PIK3R1, NT5DC3, STRADB, GPCPD1, PRKAB1, GNAQ, LINGO2, PREPL, CRMP1, UBXN7, ZBTB20, ITGAV, RIC8B, ANGEL2, ARHGEF15, HSPA4L, SNN, KBTBD6, PAQR8, BAG6, SHISA5, INTS8, EEIG1, TMEM245, IL6ST, GDI2, GNPTAB, MAPK8, AGFG1, PPP4R2, KTN1, SMARCD2, WDTC1, SPRED1, KDELR1, RUNX1, YWHAG, GDI1, HERPUD1, DDIT4, ATXN1, PSMD11, SMAD2, GJC1, CASTOR2, RBFOX3, ZFP41, ABCC1, GZF1, KLHL42, HIF1A, LRRC59, BCL7A, BLTP1, RAB1A, CYRIB, EPHA10, FUBP1, COL25A1, PURA, LHX8, EPHA7, RBBP4, CORO2A, GARRE1, COG4, CLK2, HSPE1-MOB4, CAPRIN1, GPD1L, CSRP2, OGT, PHACTR4, SMG8, TESK2, SIK1, THUMPD3, BTBD10, EOMES, TGFBI, SMIM5, NPAS2, HLF, NKX6-1, GARNL3, TBPL1, MED28, PTPRU, MYL12A, TACC2, GRK3, LRP12, PPP2CB, TCF4, LPIN2, KDM6A, HSPA5, EFNA1, CMPK1, CYB561D1, ZBTB42, SLC4A1, TIRAP, COL8A1, ANLN, MIPOL1, C1QL1, NAB2, EIF4G2, PABPC1L2B, POLR2J2, GATA4, EVI5, FMR1, COPS2, DYNLL2, ZBTB18, RHOC, DDX5, PRDM8, C7, RCN2, SOX4, CLIC4, CDC50A, LASP1, PHYHIPL, EXO5, SF3B1, FAM193B, RBM7, DNAJC13, KLHL29, MEDAG, WDR82, FOXC1, RNF38, PROM1, PAK5, XXYLT1, PFN2, SLC71A1, GAB1, CRTAM, STAU2, TMEM229B, TPGS2, MED13, ACVR2A, RAB27B, ADAM9, TRMT61B, TTK, EPB41L3, STAU1, IER3, STRIP2, ADAM10, UNC13A, PPP6R3, CCNYL1, ACVR1, RPRD1A, PIK3C2A, PAN3, CXCL11, CERS2, TBX18, DUSP5, ORAI2, ERCC6L, CHRDL1, BTF3L4, CDC7, PTEN, WAPL, WASF2, PDS5A, LPAR4, BRINP1, ALKBH5, TMSB4X, DCLRE1A, RASGRP1, TUBB1, SRSF4, SINHCAF, RSPRY1, ITGA3, SRRM1, RNF19B, MAGT1, MARCHF1, BOD1, SMAD7, LPP, MSN, MOCS1, MN1, FBN1, RIMS1, KLF4, MNS1, ATXN7L1, BNC2, KIAA0040, VAPB, TBL1X, NPR3, NT5C1B-RDH14, TBC1D2B, SUN1, EEA1, H3-3B, TAB3, ERC1, GFI1, CELF6, NPTN, LUC7L3, ANO6, PREX1, MINDY3, SLC39A5, GOLGA1, TFAP2D, STX5, RB1, LURAP1L, LHX5, DOCK3, PCYT1A, GNB2, PDZD8, SORCS3, GPHRA, PTP4A1, TFG, SNX30, ARF6, USF2, FOXJ3, KLHL2, RASSF3, LIN7B, DKK3, CDC37L1, TGFB2, PLEKHA1, HACE1, TMEM17, ATF7IP, VAMP7, DTNBP1, GMEB1, ATP2B1, PIP4P1, FGF9, DGKA, PLAAT3, PRIMA1, MYO1C, POU6F2, TNFRSF1A, ARK2N, SNAP25, DDOST, ZBTB41, RALGAPA1, SNAPC1, ZFYVE16, NSD3, LIN7C, MOSMO, RTN4, FZD4, NXPH1, MACO1, GRB7, XPO1, SRSF1, KRIT1, NBEA, TMEM115, RAB22A, CYCS, LRATD1, DSN1, GET1, OSBPL3, HNRNPDL, PARP12, UBE2D3, ABHD4, DZIP1, SURF4, MOB4, OLIG3, PCDH8, ACVR1C, CCN2, GNPDA1, CPEB4, FXR2, STX7, PCSK2, GLI3, GPR63, AVPI1, TAP1, PITPNB, ZNF146, POLI, KIF5B, DERL2, SELENON, SHOC2, CMTM6, PPP2R2A, KIAA1328, RRAS2, MYRF, CDK5, HS3ST3A1, KDM5C, FOSL2, SOBP, BTAF1, GBX1, CASK, PPP1CC, PWWP2B, SPOPL, ACBD5, PXN, PAM, ZC3H10, GLRX5, TMEM167A, GCNT3, CDKN2AIP, ALDOA, CITED2, OSBPL10, ARHGAP12, CSPG5, NAB1, SKI, INPP5A, MTCH1, HNRNPH1, ARPP21, MRFAP1, SLC39A1, DMRTC1B, SAMD12, METAP1, NEDD4, DLEU7, AQP11, ACVR1B, RAPGEF2, ANKRD12, ATXN7L2, KIF3C, SNX24, TMEM170A, TRHDE, PSEN1, ZNF579, SIRT1, C9orf40, MBNL1, TVP23B, PSPH, SEC22C, APPBP2, RTL8C, SAT1, G3BP1, AP1B1, SYT2, LYPD3, MAN1A2, AKIRIN2, IRAK1, IFIT2, PRMT6, FAM241B, PDIK1L, AP3B1, FNTB, MARK4, NFIB, ACE2, ERH, ASPH, PTPN23, PITPNM2, MORF4L2, ZKSCAN1, FGF7, CCDC88C, KLHL14, PMAIP1, SEMA3F, GOLM1, ZNF329, SERPINI1, MTSS1, VKORC1, BET1, APLP2, ERG, ORMDL3, SLC24A2, MTMR4, NUP35, SIVA1, SRR, PON2, IER5, PFKFB3, SLC24A3, ROCK2, TIMP3, UBFD1, WDR91, BCAP29, RARB, PIK3R6, FOXL2, RBPMS, WNK4, SYS1, NFIL3, ZFAND6, CLCN6, GRM5, RABGAP1L, TMEM158, VAT1, ZNF24, DCP1A, CLSTN1, VAMP3, RHO, PDE8A, PAXBP1, IL17RD, PPTC7, CYB5R4, RECK, VAMP4, MYH10, GPBP1L1, NFATC2IP, TMEM237, ITPK1, PRDM16, CUL2, AP1AR, TRPM4, FAM219A, ING5, BCL2L1, CWC22, FPGS, PCSK6, KYAT3, CORO2B, MED1, DDHD1, MYCBP2, RAVER1, KAT2B, CELF2, FJX1, HNRNPD, NT5E, ANKRD13A, MIER3, SGTB, SLC37A3, SNRK, GRM7, DPP10, KLF10, PLEKHG7, CEP63, COL4A5, BCL2L2, FAF2, TARDBP, IRF2BPL, FUBP3, TSSK2, UBAP1, OSER1, MATN2, TMEM62, GPX8, MTSS2, FGF18, VEGFA, CDC14A, EEF1A1, RORB, WEE1, IARS2, ZNF667, NFE2L2, NFKBIE, CHN2, SPCS2, CLTA, MYH9, RFWD3, MARCHF7, RFC1, RAD23B, CNOT6, TMEM63B, PGP, SRSF2, PDPN, GABPB2, ARFIP2, CCDC82, CCDC6, PDE7B, PKDCC, SLC35F5, MTOR, TAF9B, TGFBR3, SERPINE2, CEBPD, SLC6A6, IPO7, STC2, TSC22D2, IRF9, HSDL2, NR3C2, FKBP5, SRCAP, RBMXL1, KLHL3, BCAM, RELCH, MBLAC2, KCTD15, EIF5B, LZTS2, RHOQ, LRAT, ARHGAP24, ZFP36L2, AGRP, TMEM98, SH3GL2, KMT2E, KLF13, FIGN, SCRN1, CLTC, COPG1, DPYSL2, SLC16A6, C6orf47, NPAS4, ELF3, UBR5, INO80, CCR4, CXCL2, UTRN, TTC9, SLC39A8, RNF11, NRF1, CLOCK, HNRNPH3, IPPK, NDRG3, CDH7, BAZ2A, HAND2, CLASP1, LCA5, HMGA2, ABCD2, SCML2, NIPA2, CALD1, HELZ, TST, SLC15A1, TPM2, CNN3, TIMM23, SNX15, HOXB3, TMEFF2, TSPAN3, DNAJC25-GNG10, CD40LG, VEZF1, SLC44A5, VPS54, RAB3A, DLX2, FBXO3, RGL1, SMIM10, ID4, BMP2, CREBZF, MCM9, MAP3K3, CDKN1C, CAD, MSMP, KLHDC10, ZMPSTE24, KDM6B, MCL1, SET, TMEM54, GUCD1, CORO1C, PAX9, EBPL, CCDC177, P4HA2, ARHGAP21, DUSP1, MINDY2, SGK1, ZNF776, AOX1, TBC1D12, WDR47, SUCO, FAM13A, SCYL3, SH3GL1, SERINC1, RMI1, LAPTM4A, PPP1R3A, TPM1, TOR1A, FOXF1, PDE4D, MIGA1, KRAS, ELFN1, RAPH1, ARHGAP19, MMS19, KCNE1, HDHD2, RCE1, SMARCD1, SLC38A2, SNX18, SP8, AFTPH, RELA, MMD, XPO4, PITX2, PLCG1, PCNP, TTC14, ZIK1, UBP1, GOLGA3, SATB2, CREB3L1, ESRRA, MSH2, PTPRJ, CELF4, C1GALT1, PRG4, SLC30A7, SLITRK1, ALX4, CD2AP, DYRK1A, PSMA4, PPP2R5E, SELENOH, FBXW11, AEBP2, SIRT7, TMOD3, SNX6, NECTIN1, YIPF3, PTPN21, MEIS1, TAF10, STIM2, RFX3, CDCA8, HAPLN1, DOK4, PPM1L, HSD11B1, ZNF584, GPR153, RASSF8, ERBB4, TAGAP, FAM222B, KCTD16, DNAJC25, PI4KA, ZNF772, DENND2B, MARK1, INO80D, C1orf21, LMOD2, G3BP2, MARF1, ARID5B, PLS3, CETN3, TNFRSF21, FAM107B, SLC16A10, UBE2D1, GNG13, RAB21, KATNBL1, FES, ZCCHC4, SLC10A5, TMEM170B, IFFO2, SNX27, ATG4D, CDH20, SERAC1, PURB, OSR1, TMEM33, FBXO33, SOCS2, ST6GAL1, RAC1, EPC1, USP6NL, ATP2A2, TXLNG, RPN2, SEC61B, NANOS1, ZNF514, DYNC1H1, SRSF6, ENSA, RAPGEFL1, SOX1, RAB3D, TADA2A, UBE2I, PSMD9, RANBP9, RAP1A, ZNF688, ENOX2, PKN2, MAP4K3, PRKACB, SOS2, VSIG8, HIPK3, CSGALNACT1, MFSD2A, ZNF436, INHBB, CEP41, VPS26A, DNAJB4, TSPAN12, WASL, APOO, GTF2E1, RSF1, KLK10, ECT2, HMGB3, YARS2, TASOR, GABRA3, MARCKS, STRN3, GAL3ST1, STAM, TMEM218, COPS8, SLC38A11, DRAM1, NLGN4X, STK3, PEDS1-UBE2V1, NINL, CD69, SLC23A2, KCNJ6, SDC2, RAB2A, IFNGR2, GRID2, PROX1, MBD6, PAFAH1B2, FAT4, MMP19, CCNL1, RGL2, CXCL1, STK11, CCDC43, DNAJC7, ZNF608, ZNF248, HMBOX1, LHX2, TANC1, COX5A, ZHX2, IPO8, HOXD13, FXR1, MMGT1, SSR3, SP5, TOB1, CAPN10, RNF14, TENM1, FAM43B, MEIS2, CACUL1, SCRT2, LHFPL6, SIX1, SNX12, KLF7, PTPN22, DUSP8, ERBIN, STMN4, CLIP1, GLG1, CHP1, EEF1AKMT3, AAK1, DCBLD2, IDH1, TUBGCP3, RGS4, BAZ1A, SLC49A4, ABCA1, MAP3K7, PRELID3B, DVL1, MAP3K1, PARD6B, JUNB, SLC41A1, JAG1, MTCP1, FLI1, CAMKV, ZIC3, CAND1, KHDRBS2, CALM1, NCSTN, LMAN1, UCK2, RABIF, ARGLU1, FAM133A, UBE2W, MSANTD2, EIF4A1, FRS2, TBK1, SYNRG, CHMP3, CYRIA, COL6A6, TSPAN18, LBH, CCNG2, YES1, RIC3, KGD4, HOXD8, MSL2, BCAR3, GALNT16, RAB37, ESRP1, RHOA, SKP2, WNT2, ZNF516, NKD1, SLC1A3, FAM8A1, RTN4RL2, ATOSA, TNFAIP1, EFNA4, CLCN5, ZFPL1, ZDHHC13, EMC10, ELOC, TTYH3, TAGLN2, CD44, JMY, TRMT1L, SEL1L, PGRMC1, MCAT, NUDT4, LRRC32, RGMB, CENPK, SLC39A9, RDH10, ZMYND8, FZD6, RAB6B, LLGL2, ADRB2, CACNB2, CDKN1B, MYLK, PNRC1, TIMM17A, THRAP3, PPP1R37, SV2A, B3GNT9, NAA40, TTYH2, H3-3A, SIRAL1, TFE3, SLC16A2, SGPP1, NGRN, RAP2B, FSCN1, DOLPP1, CCL1, ING1, AP4E1, PPP1R2, FLVCR1, SIMC1, LRP4, CAPN3, FAM217B, AKIRIN1, HPR, SESTD1, GDF11, FGF14, FCHO2, RSAD2, FKBP4, TBR1, ENC1, BROX, HSPA9, PPP2R2D, PTAR1, TMUB2, SLC26A3, SLC7A8, CBX7, FHDC1, MARCHF9, SOCS1, ZNF428, CSRNP3, STOM, EDEM1, SPPL3, TRAF3, LAMC2, FER, PLXNA2, C1R, TCF24, SLC6A1, PSMB5, GRB10, SMAD4, SMUG1, BEND3, SYT1, PRDM5, LANCL1, TENT4A, KCNJ2, BAZ2B, FAM81A, SPRY2, TCF7, IKBKB, GCLC, DCBLD1, DBN1, CDK13, ASB4, SP3, WNT9A, NTF3, PTBP1, RHEB, SF3B4
Column: pone.0244394.s006.xls-GeneSymbol-All_targets
Caption: the target genes of DEmiRs, and we obtained a total of 2070 target genes (**S6 Table**)  The miRNA target genes predicted by Funrich 3.1.3.(XLS)  Click here for additional data file

Paper: PMC7802940
